Paper: PMC12888505
Source: Rummagene, which extracts columns of genes from supplementary tables. Genes are given as human symbols even where the study used another organism, and not in the table's order.

Column: 12935_2025_Article_4135.nxml--Unnamed_0
Genes (8): HMOX1, SLC25A40, SLC7A11, GAPDH, GCLC, GPX1, ACTB, TXN
